Paper: PMC4464346
Gene lists read by software from the paper's tables and supplementary files (Rummagene). Names were converted to human gene symbols, whatever the organism studied; row order is not kept.

Column: srep09970.nxml--Gene
Caption: and peptidylprolyl isomerase A (Ppia) were used at a concentration of 1 μM each (**Table 1**)  Primers used for real-time reverse transcription PCRNPYNPY1RNPY2RCRHBDNFNR3C1PPIA
Genes (7): BDNF CRH NPY NPY1R NPY2R NR3C1 PPIA
